Source: Rummagene, which extracts columns of genes from supplementary tables. Genes are given as human symbols even where the study used another organism, and not in the table's order.

Genes (11): C3 C12orf57 C2 C5 C4A C6 SUPT20H C9 PLAC8 BBS9 C7
Column: 41598_2025_Article_13070.nxml-Table_6-Risk_factor

Paper: PMC12313943
